Paper: PMC9577137
Source: Rummagene, which extracts columns of genes from supplementary tables. Genes are given as human symbols even where the study used another organism, and not in the table's order.

Column: main.nxml--Gene
Caption: functional annotation of the discrepancies between the 3 software packages are further characterized in **Table 1**  Detailed characterization of the functional annotation of the discrepancies between the 3 variant annotation packages - Alamut® Batch, Variant Effect Predictor (VEP), and ANNOVAR. A majority of the discrepancies were due to the various transcripts used by the 3 different softwareCSF3RERCC6L2BTKFANCLIL17RCCOL1A2DNAH11VPS13BCOL5A1MICU1WRAP53RFXAPTSC2FASNNF1TNFRSF13BICAM1JAK3KMT2DDKC1MECP2
Genes (21): BTK COL1A2 COL5A1 CSF3R DKC1 DNAH11 ERCC6L2 FANCL FASN ICAM1 IL17RC JAK3 KMT2D MECP2 MICU1 NF1 RFXAP TNFRSF13B TSC2 VPS13B WRAP53
